Gene lists read by software from the paper's tables and supplementary files (Rummagene). Names were converted to human gene symbols, whatever the organism studied; row order is not kept.

Genes (26): CRIPT, TMEM60, MYLIP, LFNG, NFE2, DNAJB1, RNF149, COPB2, CCDC59, MED10, SCO1, DYNLL2, PITPNC1, MOAP1, GIMAP4, SBDS, IRF2BP2, TIPE2, ASH2L, TOMM20, SAMD9L, MGAT4A, EIF1, APEX2, FPR2, EXOSC3
Column: CDTP2021-6651009.nxml--Gene_symbol
Caption: controls, and the top 15 up-regulated genes and 15 down-regulated genes are shown in **Table 1**  The top 15 up-regulated genes and 15 down-regulated genes identified in the microarray dataset GSE33463MOAP1MED10EIF1DNAJB1MYLIPDYNLL2SBDSCCDC59PITPNC1LOC652773LOC388275MGAT4ATOMM20TIGA1IRF2BP2TMEM60EXOSC3ASH2LGIMAP4FPR2TNFAIP8L2SCO1CRIPTNFE2RNF149COPB2APEX2SAMD9LLFNG

Paper: PMC7906811
